Paper: PMC6549266
Gene lists read by software from the paper's tables and supplementary files (Rummagene). Names were converted to human gene symbols, whatever the organism studied; row order is not kept.

Column: 12967_2019_1941_MOESM1_ESM.xlsx-Sheet1-Additional_file_1_Gene_list_of_BTC-PCPD_panel
Caption: of detecting protein-coding mutations, copy number alterations (CNAs), TMB and selected promoter mutations in 6**1**  Additional file 1. Gene list of BTC-PCPD panel
Genes (604): ABCB1 ABCC1 ABCC2 ABCC3 ABCC4 ABCC6 ABCG2 ABL1 ABL2 ACVR2A ACVRL1 ADA ADAM17 ADAM28 ADAMTS5 ADORA3 ADRA1A ADRA1B ADRA1D ADRA2A ADRA2B ADRA2C AKAP9 AKR1B1 AKR1D1 AKT1 AKT2 AKT3 ALDH1A1 ALDH1A2 ALK ALOX5 ANGPT1 ANGPT2 ANPEP APC APEX1 APH1B APOL3 AR ARAF ARID5B ARVCF ATIC ATM ATP11B ATP7A ATR AURKA AURKB AURKC AXL BAIAP3 BAP1 BCL2 BCL2L1 BCL2L11 BCL2L2 BCL9 BCR BIRC2 BIRC3 BIRC5 BIRC6 BIRC7 BLM BMPR1A BRAF BRCA1 BRCA2 BRIP1 BTK C1R C1S CA6 CABIN1 CAD CASP3 CAT CBL CBR1 CBR3 CCND1 CCNE1 CCR4 CD274 CD44 CDA CDC73 CDH1 CDK1 CDK2 CDK3 CDK4 CDK5 CDK6 CDK7 CDK8 CDK9 CDKN1A CDKN1B CDKN1C CDKN2A CDKN2B CDKN2C CFLAR CHEK1 CHEK2 CHRM1 CHST3 CLCN6 COMT CSF1R CSNK2A1 CTNNB1 CTSK CXCR4 CYBA CYP11A1 CYP11B1 CYP17A1 CYP19A1 CYP1B1 CYP2B6 CYP2C19 CYP2C8 CYP2C9 CYP2D6 CYP3A4 CYP3A5 CYP4B1 DCUN1D1 DDB1 DDR1 DDR2 DHFR DHODH DICER1 DNMT3A DPYD DRD1 DRD2 DRD3 DRD4 DRD5 DSCAM EDNRA EGF EGFR EGLN1 EML4 EPCAM EPHA2 EPHB4 EPHX1 EPRS1 ERBB2 ERBB3 ERBB4 ERCC1 ERCC2 ERCC3 ERCC4 ERCC5 ERG ESR1 ESR2 ESRRA ESRRG ETV1 ETV4 ETV5 EWSR1 EXT1 EXT2 EZH2 EZR F2 FANCA FANCC FANCM FASTKD3 FBXW7 FCGR3A FGFR1 FGFR2 FGFR3 FGFR4 FH FKBP1A FLCN FLT1 FLT3 FLT4 FNTA FNTB FOLH1 FOXL2 FRK FSHR FYN GALNT14 GAS6 GATA2 GATA3 GFPT1 GGH GNA11 GNAQ GNAS GNRHR GPRC5A GRIN1 GRIN3A GRM5 GSR GSTA1 GSTM1 GSTP1 HGF HMGCR HNF1A HOXB13 HPRT1 HRAS HSP90AA1 HSP90AB1 HSP90B1 HTR1A HTR1B HTR1D HTR2A HTR2B HTR2C HTR7 IDH1 IDH2 IFITM1 IFITM3 IGF1R IKBKB IL6 IMPDH1 IMPDH2 IQGAP2 ITGA5 ITGAL ITGAV ITGB1 ITGB3 ITGB5 JAK1 JAK2 JAK3 KCNH2 KCNH6 KCNH7 KCNJ6 KDM1B KDR KIT KLK2 KNSTRN KRAS LCK LHCGR LMNA LRP2 LTA4H LYN MAGOH MAN2A1 MAP2K1 MAP2K2 MAP2K3 MAP2K4 MAP2K5 MAP2K6 MAP2K7 MAPK1 MAPK10 MAPK11 MAPK12 MAPK13 MAPK14 MAPK3 MAPK8 MAPK9 MAX MCL1 MDM2 MDM4 MED12 MEN1 MERTK MET METAP2 MLH1 MLH3 MMP1 MMP10 MMP11 MMP12 MMP13 MMP14 MMP15 MMP16 MMP17 MMP19 MMP2 MMP20 MMP21 MMP23B MMP24 MMP25 MMP26 MMP27 MMP28 MMP3 MMP7 MMP8 MMP9 MPL MPO MPRIP MPZ MSH2 MSH6 MSR1 MST1R MTAP MTHFD1 MTHFR MTOR MTRR MUTYH MYC MYCL MYCN MYD88 MYO18A NAIP NALCN NAT2 NBN NCF4 NCOA4 NF1 NF2 NFE2L2 NFKB1 NFKB2 NHLRC1 NKX2-1 NKX2-8 NOS2 NOS3 NOTCH1 NPM1 NQO1 NR0B1 NR3C1 NRAS NRG1 NRP2 NTRK1 NTRK2 NTRK3 OPRM1 P2RY2 PALB2 PARP1 PARP2 PAX5 PDCD1LG2 PDE5A PDGFRA PDGFRB PDK1 PDK2 PDK3 PDK4 PDPK1 PGGT1B PGR PIK3C2A PIK3C2B PIK3C2G PIK3C3 PIK3CA PIK3CB PIK3CD PIK3CG PIK3R1 PIK3R2 PIK3R3 PIK3R4 PIK3R5 PIK3R6 PIM1 PKN1 PKN2 PKN3 PLA2G2A PLAU PLCL1 PLK1 PMS1 PMS2 PNP POLA1 POLB POLE PPARA PPARD PPARG PPP1R13L PPP2R1A PRDX4 PRKAA1 PRKAA2 PRKCA PRKCB PRKCD PRKCE PRKCG PRKCH PRKCI PRKCQ PRKCZ PRKD1 PRKD2 PRKD3 PSEN1 PSEN2 PSMA1 PSMA2 PSMA3 PSMA4 PSMA5 PSMA6 PSMA7 PSMA8 PSMB1 PSMB10 PSMB2 PSMB3 PSMB4 PSMB5 PSMB6 PSMB7 PSMB8 PSMB9 PSMC1 PSMC2 PSMC5 PSMD14 PSMD7 PSMF1 PTCH1 PTEN PTGDR2 PTGS1 PTGS2 PTK2 PTK2B PTPN11 PTPRS PYGM RAC1 RAC2 RAD50 RAD51 RAD51C RAD51D RAD54L RAF1 RARA RARB RARG RB1 RECQL RET RGS17 RHEB RHOA RORA ROS1 RPL13 RPS6KA3 RPS6KB1 RRM1 RXRA RXRB RXRG RYR1 SDC4 SDHA SDHAF2 SDHB SDHC SDHD SERPINE1 SF3B1 SHMT1 SLC10A2 SLC19A1 SLC22A16 SLC22A2 SLC25A4 SLC25A5 SLC25A6 SLC2A2 SLC3A2 SLC5A1 SLC5A2 SLCO1B1 SLCO1B3 SMAD4 SMARCB1 SMCR8 SMO SOD2 SOX2 SPG7 SPOP SRC SSTR1 SSTR2 SSTR5 STAT3 STK11 STRN STX1A SULT1A1 SULT1A2 SULT1C4 SYK TACR1 TEC TEK TERT TET2 TFE3 TGFB1 TMPRSS2 TOP1 TOP1MT TOP2A TOP2B TP53 TPMT TRIM33 TRPM8 TSC1 TSC2 TSPO TUBA1A TUBA1B TUBA1C TUBA3C TUBA4A TUBA8 TUBB TUBB1 TUBB2A TUBB3 TUBB4B TUBD1 TUBE1 TUBG1 TXNRD1 TXNRD2 TYK2 TYMS TYR U2AF1 UBE2I UGT1A1 UGT1A10 UGT1A3 UGT1A4 UGT1A5 UGT1A6 UGT1A7 UGT1A8 UGT1A9 UMPS VCL VDR VHL WEE1 WRN WT1 XIAP XPA XPC XPO1 XRCC1 XRCC3 XRCC4 XRCC6 YES1 ZNF217
